Paper: PMC5402629
Gene lists read by software from the paper's tables and supplementary files (Rummagene). Names were converted to human gene symbols, whatever the organism studied; row order is not kept.

Column: main.nxml--Gene_Symbol
Caption: KM12SM cells directly cocultured with MSCs compared with levels in KM12SM cells cultured alone (**Table 2**)  Genes with Upregulated mRNA Expression in KM12SM Cells Directly Cocultured with MSCsSPARCPTX3FN1FSTL1LGALS1
Genes (7): FSTL1, MT2A, PTX3, LGALS1, FN1, MT1E, SPARC

Column: main.nxml--Gene_Name
Genes (5): SPARC, LGALS1, FN1, FSTL1, PTX3
